Paper: PMC12024808
Gene lists read by software from the paper's tables and supplementary files (Rummagene). Names were converted to human gene symbols, whatever the organism studied; row order is not kept.

Column: biomedicines-13-00853.nxml-Table_1-Epigenetic_Regulators
Genes (6): CREBBP, EP300, EZH2, KMT2C, KMT2D, TET2
